Gene lists read by software from the paper's tables and supplementary files (Rummagene). Names were converted to human gene symbols, whatever the organism studied; row order is not kept.

Genes (12): ADM, HIF1AN, HIPK2, MAZ, MPL, MTDH, PML, PPP4R3A, PTEN, SOX13, ZIC4, ZMYND11
Column: cells-12-01692.pdf-0-Unnamed_2

Genes (6): DKK3, ETS1, ITGA5, KLF2, MDK, SOX4
Column: cells-12-01692.pdf-9-Unnamed_1

Paper: PMC10340284
